Paper: PMC11451512
Source: Rummagene, which extracts columns of genes from supplementary tables. Genes are given as human symbols even where the study used another organism, and not in the table's order.

Column: sciadv.adq3366_sm.pdf-2-C4
Genes (13): C12orf57, C3, C4A, C5, C6, C7, C9, CKLF, NUCLEOLIN, PLAC8, POLR3H, SUPT20H, TBL1XR1

Column: sciadv.adq3366_sm.pdf-3-C4A
Genes (6): BBS9, C5, C7, NUCLEOLIN, POLR3G, SUPT20H

Column: sciadv.adq3366_sm.pdf-3-N8
Genes (9): ATP5PF, CD82, F2, F3, F5, F7, F8, F9, POLR3F

Column: sciadv.adq3366_sm.pdf-3-C31
Genes (12): C4B, CD82, CKLF, F2, F3, F5, F8, F9, MIEN1, POLR3F, POLR3G, PSMD1
